Paper: PMC6124516
Source: Rummagene, which extracts columns of genes from supplementary tables. Genes are given as human symbols even where the study used another organism, and not in the table's order.

Column: jciinsight-3-120723-s222.xlsx-Table_2-Differentially_expressed_genes_DEGs_in_male_and_female_placentas
Caption: Supplemental Tables 1-7
Genes (73): ADGRG2 AFF3 AP1S2 ARTN ASAP2 ASMTL ATP13A4 ATP6V0A4 BCLAF3 BLNK BRCC3 CA12 CA2 CAMTA1 CD99 CDK16 CHM CRPPA CYBB DDIT4L DDX3X DIPK2B DMXL2 EIF1AX EIF2S3 ELOVL4 ERVV-2 FBLIM1 FHL1 GPR45 HDAC8 HDX HSD17B10 IL13RA2 KDM5C KDM6A LAS1L MBTPS2 ME1 MTERF2 MTNR1B NAA10 NEO1 NOS2 NRCAM NUDT10 ODAD4 PAK3 PDK3 PKIA PRR5 PUDP RIMKLA RPS4X SCML1 SEMA3D SERTM2 SMC1A SMKR1 STS THOC2 TLR7 TXLNG UBA1 UNC5C VAMP7 VDR ZFX ZMAT1 ZNF175 ZNF300 ZNF75A ZRSR2

Column: jciinsight-3-120723-s222.xlsx-Table_2-Unnamed_1
Caption: Supplemental Tables 1-7
Genes (74): ADGRG2 AFF3 AP1S2 ARTN ASAP2 ASMTL ATP13A4 ATP6V0A4 BCLAF3 BLNK BRCC3 CA12 CA2 CAMTA1 CD99 CDK16 CHM CRPPA CYBB DDIT4L DDX3X DIPK2B DMXL2 EIF1AX EIF2S3 ELOVL4 ERVV-2 FBLIM1 FHL1 GPR45 HDAC8 HDX HSD17B10 IL13RA2 KDM5C KDM6A LAS1L MBTPS2 ME1 MTERF2 MTNR1B NAA10 NEO1 NOS2 NRCAM NUDT10 ODAD4 PAK3 PDK3 PKIA PRR5 PUDP RIMKLA RPS4X SCML1 SEMA3D SERTM2 SMC1A SMKR1 STS THOC2 TLR7 TXLNG UBA1 UNC5C VAMP7 VDR ZFX ZMAT1 ZNF175 ZNF300 ZNF658 ZNF75A ZRSR2

Column: jciinsight-3-120723-s222.xlsx-Table_3-Unnamed_1
Caption: Supplemental Tables 1-7
Genes (171): ACE2 ADGRG2 AFF2 AKAP17A ALG13 ANOS1 AP1S2 APLN AR ARHGAP6 ARMCX6 ARSD ASB9 ASMT ASMTL ATP11C AVPR2 BCLAF3 BEND2 BEX1 BEX2 BEX3 BEX5 BRCC3 CA5B CACNA1F CAPN6 CASK CD99 CDK16 CFP CHIC1 CHM CHST7 CLCN4 CLCN5 CLIC2 CLTRN CMC4 COL4A5 COL4A6 CTPS2 CXorf38 CYBB DCAF12L1 DDX3X DHRSX DIPK2B DMD DNASE1L1 DRP2 EFHC2 EIF1AX EIF2S3 ERCC6L EZHIP FHL1 FRMPD3 FUNDC1 G6PD GATA1 GDI1 GEMIN8 GPM6B GPR143 GRIA3 GTPBP6 GYG2 HDAC8 HDX HEPH HS6ST2 HSD17B10 IL13RA2 IL3RA IL9R INTS6L IQSEC2 ITM2A KDM5C KDM6A KLHL13 LAS1L MAMLD1 MAP7D2 MBNL3 MBTPS2 MID1IP1 MSN MTMR8 NAA10 NALF2 NBDY NDUFB11 NEXMIF NONO NUDT10 OFD1 OGT P2RY8 PAK3 PCDH19 PDK3 PDZD4 PGK1 PHF8 PIN4 PIR PLCXD1 PLXNA3 PNMA3 PNPLA4 PPP2R3B PQBP1 PRICKLE3 PRKX PRPS2 PRRG3 PUDP PWWP3B RAB39B RAB9A RAI2 RBBP7 RBM10 REPS2 RGN RIBC1 RPS4X RTL9 SAT1 SCML1 SCML2 SERTM2 SHOX SLC25A5 SLC38A5 SLITRK4 SMC1A SMS SOX3 SSR4 STS SYAP1 SYTL4 TBX22 TCEAL2 TCEAL9 TCEANC TENM1 TLR7 TMSB15A TNMD TRAPPC2 TREX2 TSPYL2 TXLNG UBA1 UBL4A USP11 USP9X VAMP7 VBP1 WDR13 WDR45 XG ZBED1 ZFX ZMAT1 ZNF711 ZRSR2

Column: jciinsight-3-120723-s222.xlsx-Table_3-Unnamed_2
Caption: Supplemental Tables 1-7
Genes (175): ACE2 ADGRG2 AFF2 AKAP17A ALG13 ANOS1 AP1S2 APLN AR ARHGAP6 ARMCX6 ARSD ASB9 ASMT ASMTL ATP11C AVPR2 BCLAF3 BEND2 BEX1 BEX2 BEX3 BEX5 BRCC3 CA5B CACNA1F CAPN6 CASK CD99 CDK16 CFAP47 CFP CHIC1 CHM CHST7 CLCN4 CLCN5 CLIC2 CLTRN CMC4 COL4A5 COL4A6 CTPS2 CXorf38 CYBB DCAF12L1 DDX3X DGKK DHRSX DIPK2B DMD DNASE1L1 DRP2 EFHC2 EIF1AX EIF2S3 ERCC6L EZHIP FHL1 FRMPD3 FUNDC1 G6PD GABRQ GATA1 GDI1 GEMIN8 GPM6B GPR143 GRIA3 GTPBP6 GYG2 HDAC8 HDX HEPH HS6ST2 HSD17B10 IL13RA2 IL3RA IL9R INTS6L IQSEC2 ITM2A KDM5C KDM6A KLHL13 LAS1L MAGIX MAMLD1 MAP7D2 MBNL3 MBTPS2 MID1IP1 MSN MTMR8 NAA10 NALF2 NDUFB11 NEXMIF NONO NUDT10 OFD1 OGT P2RY8 PAK3 PCDH19 PDK3 PDZD4 PGK1 PHF8 PIN4 PIR PLCXD1 PLXNA3 PNMA3 PNPLA4 PPP2R3B PQBP1 PRICKLE3 PRKX PRPS2 PRRG3 PUDP PWWP3B RAB39B RAB9A RAI2 RBBP7 RBM10 REPS2 RGN RIBC1 RPS4X RTL9 SAT1 SCML1 SCML2 SERTM2 SHOX SLC25A5 SLC38A5 SLITRK4 SMC1A SMS SOX3 SSR4 STS SYAP1 SYTL4 TBX22 TCEAL2 TCEAL9 TCEANC TENM1 TLR7 TMEM185A TMSB15A TNMD TRAPPC2 TREX2 TSPYL2 TXLNG UBA1 UBL4A USP11 USP9X VAMP7 VBP1 WDR13 WDR45 XG ZBED1 ZFX ZMAT1 ZNF711 ZRSR2

Column: jciinsight-3-120723-s222.xlsx-Table_4-Unnamed_1; jciinsight-3-120723-s222.xlsx-Table_4-Unnamed_2
Caption: Supplemental Tables 1-7
Genes (15): AP1S2 BCLAF3 BRCC3 CYBB HDAC8 HSD17B10 IL13RA2 LAS1L MBTPS2 MSN NUDT10 PIN4 SMS TLR7 ZMAT1

Column: jciinsight-3-120723-s222.xlsx-Table_6-Sex-specific_methylation_difference_at_the_promoter_regions_of_chromsome_X_genes_in_the_placenta
Caption: Supplemental Tables 1-7
Genes (284): ABCB7 ABCD1 ACOT9 ADGRG2 AIFM1 AMER1 AP1S2 APEX2 APOO APOOL ARAF ARHGAP4 ARHGAP6 ARHGEF6 ARHGEF9 ARMCX2 ARMCX4 ARMCX5 ARMCX6 ATG4A ATP6AP1 ATP6AP2 ATP7A ATRX BCAP31 BCLAF3 BCOR BCORL1 BEX3 BEX4 BRCC3 C1GALT1C1 CASK CCDC120 CCDC22 CD99L2 CDK16 CETN2 CHIC1 CHM CLCN5 COX7B CSTF2 CTPS2 DDX3X DIPK2B DKC1 DLG3 DMD DNASE1L1 DYNLT3 EBP EDA EFNB1 EIF1AX EIF2S3 ELF4 ELK1 EOLA1 EOLA2 F8 FAM120C FAM199X FAM3A FAM50A FGD1 FGF13 FHL1 FLNA FMR1 FOXO4 FTSJ1 FUNDC2 G6PD GDI1 GK GLA GLUD2 GNL3L GPKOW GPR173 GPRASP2 GRIPAP1 GSPT2 HAUS7 HCCS HCFC1 HDAC6 HDAC8 HDX HMGB3 HMGN5 HNRNPH2 HPRT1 HSD17B10 HTATSF1 HUWE1 IDH3G IDS IGBP1 IL13RA1 IL13RA2 IRAK1 KANTR KDM5C KDM6A KLF8 KLHL15 KRABD4 LAGE3 LAMP2 LAS1L LRCH2 MAGED1 MAGED2 MAGEH1 MAGT1 MBTPS2 MECP2 MED12 MID2 MMGT1 MORC4 MORF4L2 MOSPD1 MOSPD2 MPP1 MSL3 MSN MTCP1 MTM1 MTMR1 NAA10 NBDY NDUFA1 NDUFB11 NEXMIF NHS NHSL2 NKRF NLGN3 NONO NUDT10 NXT2 OCRL OGT OPHN1 OTUD5 PABIR2 PABIR3 PAK3 PBDC1 PDHA1 PDK3 PDZD11 PGRMC1 PHF6 PHKA1 PHKA2 PIM2 PIN4 PIR PJA1 PLP2 PLS3 PLXNA3 POLA1 PORCN PQBP1 PRAF2 PRDX4 PRICKLE3 PRKX PRPS1 PRRG1 PSMD10 PUDP RAB9A RAI2 RAP2C RBBP7 RBM10 RBM3 RBMX RBMX2 RENBP RLIM RNF113A RP2 RPL10 RPL36A RPL39 RPS4X RPS6KA3 RRAGB RTL5 RTL8A RTL8B RTL8C SCML1 SEPTIN6 SH3BGRL SH3KBP1 SHROOM4 SLC10A3 SLC16A2 SLC25A14 SLC25A43 SLC35A2 SLC9A6 SMARCA1 SMC1A SMIM10 SMIM10L2A SMIM10L2B SMS SNX12 SPIN2B SPIN3 SPIN4 SSR4 STAG2 STEEP1 STK26 STS SUV39H1 SYP SYTL4 TAF1 TAF9B TBC1D25 TBC1D8B TBL1X TCEAL1 TCEAL3 TCEAL8 TCEAL9 TFE3 TIMM17B TIMM8A TLR7 TMEM164 TMSB4X TREX2 TRMT2B TSPAN6 TSPAN7 TSR2 TXLNG UBA1 UBE2A UBL4A UBQLN2 UPF3B UPRT UTP14A UXT VBP1 VCF2 VMA21 WAS WDR13 WDR44 WDR45 XIAP YIPF6 ZBTB33 ZC4H2 ZDHHC9 ZFX ZMAT1 ZMYM3 ZNF182 ZNF275 ZNF280C ZNF41 ZNF449 ZNF630 ZNF674 ZNF75D ZNF81 ZRSR2 ZXDA ZXDB

Column: jciinsight-3-120723-s222.xlsx-Table_6-Unnamed_1
Caption: Supplemental Tables 1-7
Genes (287): ABCB7 ABCD1 ACOT9 ADGRG2 AIFM1 AMER1 AP1S2 APEX2 APOO APOOL ARAF ARHGAP4 ARHGAP6 ARHGEF6 ARHGEF9 ARMCX2 ARMCX4 ARMCX5 ARMCX6 ATG4A ATP6AP1 ATP6AP2 ATP7A ATRX BCAP31 BCLAF3 BCOR BCORL1 BEX3 BEX4 BRCC3 C1GALT1C1 CASK CCDC120 CCDC22 CCNQ CD99L2 CDK16 CETN2 CHIC1 CHM CLCN5 COX7B CSTF2 CTPS2 DDX3X DIPK2B DKC1 DLG3 DMD DNASE1L1 DYNLT3 EBP EDA EFNB1 EIF1AX EIF2S3 ELF4 ELK1 EOLA1 EOLA2 F8 FAM120C FAM156A FAM199X FAM3A FAM50A FGD1 FGF13 FHL1 FLNA FMR1 FOXO4 FTSJ1 FUNDC2 G6PD GDI1 GK GLA GLUD2 GNL3L GPKOW GPR173 GPRASP2 GRIPAP1 GSPT2 HAUS7 HCCS HCFC1 HDAC6 HDAC8 HDX HMGB3 HMGN5 HNRNPH2 HPRT1 HSD17B10 HTATSF1 HUWE1 IDH3G IDS IGBP1 IKBKG IL13RA1 IL13RA2 IRAK1 KANTR KDM5C KDM6A KLF8 KLHL15 KRABD4 LAGE3 LAMP2 LAS1L LRCH2 MAGED1 MAGED2 MAGEH1 MAGIX MAGT1 MBTPS2 MECP2 MED12 MID2 MMGT1 MORC4 MORF4L2 MOSPD1 MOSPD2 MPP1 MSL3 MSN MTCP1 MTM1 MTMR1 NAA10 NDUFA1 NDUFB11 NEXMIF NHS NHSL2 NKRF NLGN3 NONO NUDT10 NXT2 OCRL OGT OPHN1 OTUD5 PABIR2 PABIR3 PAK3 PBDC1 PDHA1 PDK3 PDZD11 PGRMC1 PHF6 PHKA1 PHKA2 PIM2 PIN4 PIR PJA1 PLP2 PLS3 PLXNA3 POLA1 PORCN PQBP1 PRAF2 PRDX4 PRICKLE3 PRKX PRPS1 PRRG1 PSMD10 PUDP RAB9A RAI2 RAP2C RBBP7 RBM10 RBM3 RBMX RBMX2 RENBP RLIM RNF113A RP2 RPL10 RPL36A RPL39 RPS4X RPS6KA3 RRAGB RTL5 RTL8A RTL8B RTL8C SCML1 SEPTIN6 SH3BGRL SH3KBP1 SHROOM4 SLC10A3 SLC16A2 SLC25A14 SLC25A43 SLC25A53 SLC35A2 SLC9A6 SMARCA1 SMC1A SMIM10 SMS SNX12 SPIN2B SPIN3 SPIN4 SSR4 STAG2 STEEP1 STK26 STS SUV39H1 SYP SYTL4 TAF1 TAF9B TBC1D25 TBC1D8B TBL1X TCEAL1 TCEAL3 TCEAL8 TCEAL9 TFE3 TIMM17B TIMM8A TLR7 TMEM164 TMSB4X TREX2 TRMT2B TSPAN6 TSPAN7 TSR2 TXLNG UBA1 UBE2A UBL4A UBQLN2 UPF3B UPRT USP27X UTP14A UXT VBP1 VCF2 VMA21 WAS WDR13 WDR44 WDR45 XIAP YIPF6 ZBTB33 ZC4H2 ZDHHC9 ZFX ZMAT1 ZMYM3 ZNF182 ZNF275 ZNF280C ZNF41 ZNF449 ZNF630 ZNF674 ZNF75D ZNF81 ZRSR2 ZXDA ZXDB
